Paper: PMC12670390
Gene lists read by software from the paper's tables and supplementary files (Rummagene). Names were converted to human gene symbols, whatever the organism studied; row order is not kept.

Column: em5c00401.nxml-1-composite
Genes (5): C2, C3, C4A, C5, C6
